Gene lists read by software from the paper's tables and supplementary files (Rummagene). Names were converted to human gene symbols, whatever the organism studied; row order is not kept.

Genes (31): ATXN2L RCN2 DDX3X HSPA1B MIF KRT3 TMPO GRN NUDT21 FEN1 MYL6B KPNA2 PUF60 ANP32E TPM3 TARDBP NUTF2 MAGED2 MCM4 GSTO1 EIF4A3 H4C6 DPY30 RPS15 ELOC IRGQ HSPB1 HIBADH ADSS2 CMPK1 PPM1G
Column: ijms-25-06787.nxml-Table_1-Name

Paper: PMC11204259
